Paper: PMC12611400
Source: Rummagene, which extracts columns of genes from supplementary tables. Genes are given as human symbols even where the study used another organism, and not in the table's order.

Column: tcr-14-10-7214-supplementary.pdf-0-ARHGAP18
Genes (11): C1orf56 DOCK4 EMILIN2 GPR65 IL3RA MOB3B PDLIM1 QKI RCAN1 SMAD7 TTC39C
